Paper: PMC12034157
Gene lists read by software from the paper's tables and supplementary files (Rummagene). Names were converted to human gene symbols, whatever the organism studied; row order is not kept.

Column: ECE3-15-e71233-s001.xlsx-Supplemental_Table_1-Unnamed_2
Genes (13): RPS15, RPS17, RPS20, RPS13, RPS24, RPS5, RPS16, RPS19, RPS23, RPS25, PSMD1, RPS18, RPS21
